Paper: PMC4630370
Source: Rummagene, which extracts columns of genes from supplementary tables. Genes are given as human symbols even where the study used another organism, and not in the table's order.

Column: BMRI2015-124082.nxml--Gene_symbol
Caption: experimental condition (CIGB-552: 40 min, 2 h, and 5 h) with respect to control (**Table 3**)  Differentially expressed proteins in HT-29 cells treated with CIGB-5525 h (2.4)MCM6MVPMYH9ACTR2BDH1BTF3BZW1CAPN2C6orf176COPB1CUTAGAKGCNT3RAP1GDS1GNPATHEATR2CCBL2MATR3PMPCBNRD1SPTLC2PCSK6PNPPSMA2PSMA7SPTAN1RAB21RNF19ARPS7S100A16SKP1SMAPSERAC1SRPRBSUCLG2GGCTVBP1ACAT2ACOT1APOA1ARVCFBCLAF1C2CD2LCDC42SLC25A13NUDT21DCPSDDI2LIG1EPHA10GLRX3HNRNPDIPO9KIF5BMARCKSL1MUC13MYH14OCIAD1PAFAH1B3PAPSS1PGM1PHBSHPKSMSSPTBN1STRAPVARSTAX1BP1TM9SF3TPD52ATP6V1AVDAC2
Genes (70): ACAT2 ACOT1 ACTR2 APOA1 ARVCF ATP6V1A BCLAF1 BDH1 BTF3 BZW1 C2CD2L CAPN2 CDC42 COPB1 CUTA DCPS DDI2 DNAAF5 EPHA10 GAK GCNT3 GGCT GLRX3 GNPAT HNRNPD IPO9 KIF5B KYAT3 LIG1 MARCKSL1 MATR3 MCM6 MUC13 MVP MYH14 MYH9 NRDC NUDT21 OCIAD1 PAFAH1B3 PAPSS1 PCSK6 PGM1 PHB1 PMPCB PNP PSMA2 PSMA7 RAB21 RAP1GDS1 RNF19A RPS7 S100A16 SERAC1 SHPK SKP1 SLC25A13 SMS SPTAN1 SPTBN1 SPTLC2 SRPRB STRAP SUCLG2 TAX1BP1 TM9SF3 TPD52 VARS1 VBP1 VDAC2

Column: 124082.f1.xls-Table-S1a_Target_deconvolution-Unnamed_3
Caption: Supplementary Table S1a contains the proteins purified on the CIGB-552 streptavidin sepharose matrix from the Hep-2 cell lysate.Supplementary Table S1b contains the CRAPome information about the central proteome proteins which were identified as part of the CIGB-552 target profile.Supplementary Table S2a contains biological processes enriched in the CIGB-552 target profile after target deconvolution.Supplementary Table S2b contains cellular components enriched in the CIGB-552 target profile.Supplementary Table S2c contains cellular components enriched in the CIGB-552 target profile after target deconvolution.Supplementary Table S3 contains the proteomic profile modulated by CIGB-552 in HT-29 cells
Genes (263): AARS1 ABCF1 ABHD14B ACADM ACADVL ACAT1 ACLY ACTB ACTC1 ACTN1 ACTN4 ACTR2 ACTR3 ADA ADH5 AHSA1 AK4 AKR1A1 ALDOA ANP32A ANP32B ANP32E API5 APRT ARF1 ARF4 ARHGAP1 ARIH1 ARL1 ARL2 ARL3 ARPC3 ARPC4 ASNS ATG3 ATIC ATP5F1B BCCIP BLVRA BLVRB BUB3 C1QBP CALM1 CAND1 CAPNS1 CAPZA1 CAPZA2 CAPZB CBR1 CCT5 CDK1 CFL1 CLNS1A CLPP COPS2 COPS4 COPS7A COPS8 CPS1 CS CSE1L CSRP1 CTPS1 DCPS DDB1 DDX39A DSTN DUSP23 DYNC1I2 EEF1A1 EEF1B2 EEF1D EEF1G EEF2 EIF2S3 EIF4A1 EIF5 ETFA ETFB ETHE1 FASN FLNA FLNB FSCN1 GALE GANAB GAPDH GART GET3 GINS1 GOT2 GSTT2 HADH HK2 HNRNPK HPRT1 HSD17B10 HSP90AA1 HSP90AB1 HSP90B1 HSPA1A HSPA4 HSPA8 HSPB1 HSPD1 HSPH1 HTATSF1 HUWE1 HYOU1 IDH3A IDH3B IDI1 IPO5 IPO7 IPO9 IQGAP1 ISG15 KIF5B KPNA2 KPNA4 KPNB1 KRT1 KRT10 KRT2 LAGE3 LDHA LDHB LRPPRC LTA4H LYPLA2 MAGED2 MAP2K6 MAPK14 MCM2 MCM3 MCM4 MCM5 MCM6 MCM7 MDH2 MTHFD1 MYH9 MYL12A MYL6 NAMPT NANS NAP1L1 NAP1L4 NASP NDRG1 NNMT NPEPPS NPM1 NPM3 NRDC NUCLEOLIN OTUB1 P4HA2 P4HB PAFAH1B1 PAFAH1B3 PCNA PDIA6 PDXK PFKL PFKP PGAM1 PGD PGK1 PGLS PGM1 PKM PPIA PPM1G PPP2R1A PPP2R2A PPP4C PRDX1 PRDX6 PSMA2 PSMA3 PSMA6 PSMA7 PSMB2 PSMB4 PSMB5 PSMB6 PSMC2 PSMC6 PSMD2 PSME3 PTGES3 PYGL RAB1A RAN RBBP7 RHOA RHOG RNH1 RNPEP RO60 RPL11 RPL18 RPL19 RPL22 RPL23A RPL24 RPS2 RRM1 RTN4 SART3 SDHA SEPTIN11 SET SETD7 SNRPA1 SNRPD3 SPRYD4 SRP14 SSB SUB1 TARS1 TCOF1 THUMPD1 TIGAR TK1 TKFC TKT TNPO1 TP53BP1 TPI1 TPP1 TPT1 TRIM28 TSN TUBA1B TUBA4A TUBB TUBB4A TUBB4B TUBB6 TUFM TXNDC5 UBE2M UMPS USP5 USP9X VARS1 VAT1 VCP VPS26A VPS29 WDR1 YBX1 YBX3 YWHAB YWHAE YWHAG YWHAH YWHAQ YWHAZ ZRANB2 ZSCAN32

Column: 124082.f1.xls-Table-S1b_CRAPome_information-Unnamed_1
Genes (104): ABCF1 ACTN4 ALDOA ANP32B APRT ARL3 ARPC3 ARPC4 ASNS ATP5F1B BCCIP BLVRB CALM3 CAPNS1 CAPZB CLNS1A COPS4 CTPS1 DCPS DDB1 DSTN DYNC1I2 EEF1B2 EEF1D EEF1G EIF5 FLNB GANAB GET3 HADH HK2 HPRT1 HSPA1B HSPA8 HSPH1 HTATSF1 HUWE1 HYOU1 IDI1 IPO5 IPO9 IQGAP1 KIF5B KPNA2 LRPPRC LYPLA2 MCM2 MCM3 MCM4 MCM6 MDH2 MYH9 NAMPT NAP1L1 NAP1L4 NASP NRDC PCNA PDIA6 PPM1G PPP4C PRDX1 PSMA2 PSMB2 PSMB4 PSMB5 PSMB6 PSMC2 PSMC6 PSMD2 PSME3 PTGES3 RAB1A RHOG RPL11 RPL18 RPL22 RPL23A RPL24 RPS2 RRM1 RTN4 SART3 SET SNRPA1 SNRPD3 SRP14 SSB SUB1 TNPO1 TPT1 TSN UBE2M UMPS USP5 USP9X VARS1 VAT1 VCP VPS26A YBX1 YBX3 YWHAG YWHAH

Column: 124082.f1.xls-Table-S3_Modulated_proteins-Unnamed_3
Genes (33): ACTR2 BDH1 BTF3 BZW1 CAPN2 COPB1 CUTA DNAAF5 GAK GCNT3 GNPAT KYAT3 MATR3 MCM6 MVP MYH9 NRDC PCSK6 PMPCB PNP PSMA2 PSMA7 RAB21 RAP1GDS1 RNF19A RPS7 S100A16 SERAC1 SKP1 SPTAN1 SPTLC2 SRPRB SUCLG2

Column: 124082.f1.xls-Table-S3_No_expression_change-Gene
Genes (580): AANAT AARS1 AARS2 ABCC3 ABHD10 ABHD11 ABHD12 ACAA2 ACAD9 ACADVL ACAT1 ACLY ACO2 ACP1 ACSL3 ACSL4 ACTA2 ACTB ACTN1 ACTN4 ACTR3 ADH5 ADK ADPGK ADSS2 AGR2 AGRN AHCY AHNAK AK2 AK3 AKR1A1 AKR1B10 AKR1C1 AKR1C3 AKR7A2 ALDH18A1 ALDH1A1 ALDH2 ALDOA ALDOC ALG2 ALYREF ANKS1A ANP32A ANP32E ANXA1 ANXA11 ANXA2 ANXA3 ANXA4 ANXA5 APMAP APP APRT ARF1 ARFGEF1 ARHGDIA ARMC10 ARPC3 ASPH ATIC ATP1A1 ATP1B1 ATP2A2 ATP5F1A ATP5F1B ATP5MF ATP5PD ATP6V1B1 AVEN AZGP1 B4GALT1 BCAM BCKDHA BCL2L13 BID BKGD BPNT1 BZW2 C1QBP C8orf82 CA9 CALB2 CALR CALU CAND1 CANX CAP1 CAPN1 CAPNS1 CAPZA1 CAPZB CASP4 CASP8 CAST CAT CATSPER4 CBX3 CCDC6 CCT2 CCT3 CCT7 CD81 CD82 CD9 CDC37 CDC73 CDH1 CEACAM1 CEP55 CFL1 CHAD CKB CLIC1 CLNS1A CLTC CMPK1 CNOT12 CNPY2 COMT COPA COPB2 CORO1B COTL1 COX5A CPD CPNE1 CPNE3 CPT2 CRK CRKL CRYBG3 CS CSE1L CSTF2 CTNNA1 CTNNB1 CTNND1 CTPS1 CTSC CTSD CYB5R3 CYP51A1 CYRIB D2HGDH DDX21 DDX46 DHX15 DHX36 DHX9 DIAPH1 DLD DNAJA2 DNAJB11 DPP3 DPY30 DSTN DUT ECH1 ECHS1 ECI1 EEF1A1 EEF2 EIF4A1 EIF4H EIF5A EIF6 EML2 ENO1 ENO2 EPB41L1 EPCAM EPHX1 EPPK1 ERH ERMP1 ERP44 ESAM ESD ESYT1 ESYT2 ETFA EXOC3L1 EZR FAM3C FASN FASTKD4 FBP1 FEN1 FKBP4 FLNA FLNB FOXO3 G6PD GANAB GAPDH GART GBA1 GCN1 GCSH GDI2 GFM1 GFPT1 GLG1 GLO1 GLOD4 GLRX5 GLS GLUD1 GMDS GMPS GNAS GNB1 GNB2 GOLPH3 GOT1 GOT2 GPI GRPEL1 GRSF1 GSTK1 GSTP1 H2BC3 HADHA HADHB HDHD5 HEXB HIBADH HIBCH HLA-A HMBS HNRNPA2B1 HNRNPA3 HNRNPAB HNRNPF HNRNPH1 HNRNPK HNRNPU HNRNPUL1 HNRNPUL2 HPDL HPRT1 HSD17B10 HSD17B12 HSDL2 HSP90AA1 HSP90AB1 HSP90B1 HSPA4 HSPA5 HSPA8 HSPA9 HSPD1 HSPE1 HSPH1 HUWE1 HYOU1 IDH1 IDH2 IDH3B INF2 IPO4 IPO5 IPO7 IQGAP1 ISOC2 ITGA6 ITGB1 ITGB4 ITPA IVD JUP KHSRP KPNA4 KPNA6 KPNB1 KRT18 KRT19 KRT20 KRT71 KRT8 KRT80 LACTB2 LAMP1 LAMTOR5 LAP3 LARS1 LCN2 LDHA LDHAL6B LDHB LETM1 LGALS3BP LGALS4 LIMA1 LMAN1 LONP1 LPCAT1 LRPPRC LYPLA1 MAT2A MCCC2 MCM3 MCM4 MCM7 MDH1 MDH2 MED15 MIA3 MLEC MMAB MTAP MTHFD1 MUC5AC MYG1 MYL12B MYL6 NACA NAMPT NAP1L1 NAP1L4 NAPA NAPRT NARS1 NASP NDRG1 NDUFS2 NEDD8 NEUROG1 NHLRC2 NLN NME2 NOL3 NOLC1 NOMO1 NOP58 NPM1 NQO1 NSDHL NSUN2 NUCB1 NUCLEOLIN NUMA1 NUP133 NUP62 NUP85 NUP93 OCLN OLA1 OPA1 OSBP OTOL1 P4HB PABPC1 PAFAH1B2 PAICS PAPSS2 PARK7 PC PCK2 PCNA PCYT1A PDCD6IP PDIA3 PDIA4 PDIA6 PDXK PFDN5 PFN1 PGAM1 PGD PGK1 PGM2 PGRMC2 PIR PITRM1 PKM PLEC PLIN3 PLOD3 PLS1 PLS3 PMPCA PODXL POF1B POMP POR PPA1 PPA2 PPIA PPM1G PPP1CA PPP1R14B PPP2CA PPP2R1A PPP2R5D PRDX5 PRDX6 PREP PRKCSH PROCR PROM1 PSAP PSAT1 PSMA4 PSMC4 PSMD1 PSMD12 PSME1 PSME2 PSME3 PSMG2 PTBP1 PTGES2 PTGES3 PUS1 PXN PYGB RAB10 RAB11A RAB11B RAB14 RAB18 RAB1A RAB1B RAB2A RAB3D RAB5C RABL6 RAD23B RAN RANGAP1 RAP1A RCN1 RCN2 RDH13 RHOA RHOC RHOT2 RIC3 RNASET2 RNH1 RNPEP RP1L1 RPA1 RPL22 RPL5 RPN2 RPS17 RPS28 RPS5 RPS6 RPSA RRAS RTN4 RTRAF RUVBL1 S100A10 S100A11 S100A6 S100P SAE1 SAR1A SCP2 SDF4 SDHA SDR39U1 SELENOF SERPINA1 SERPINB6 SERPINH1 SET SF1 SF3B1 SFN SFXN1 SHC2 SHMT2 SLC1A5 SLC25A10 SLC25A4 SLC3A2 SND1 SNRNP200 SNRPD1 SORD SPG21 SPR SPTLC1 SQOR SRP14 SSB SSBP1 SSR1 SSU72 ST14 STAR STARD10 STAT1 STIP1 STRN4 STXBP2 SUCLG1 SUGT1 SUPT6H SURF4 SYNCRIP TAGLN2 TALDO1 TAOK1 TARDBP TARS1 TBCA TBCB TBCE TFB2M TFG TFPI TGM2 TIMM50 TJP2 TKT TLN1 TMED10 TMED2 TMLHE TNPO1 TPI1 TPM1 TPM3 TPP1 TRAP1 TRMT10C TRMT112 TSFM TSPAN8 TST TUBA1B TUBA4A TUBB TUBB4A TUBB4B TUBB6 TUFM TXLNB TXN TXNDC5 TXNRD1 UAP1 UBA1 UBA2 UBA5 UBE2K UBE2M UBE2V1 UBL4A UBQLN4 UBTF UGDH UGGT1 UGT1A10 USP14 USP5 USP7 VAMP3 VCP VPS35 WDR1 XPO1 XRCC5 XRCC6 YARS1 YBX3 YWHAB YWHAG YWHAH YWHAQ YWHAZ ZMPSTE24
